Paper: PMC13539190
Source: Rummagene, which extracts columns of genes from supplementary tables. Genes are given as human symbols even where the study used another organism, and not in the table's order.

Column: bcd-26-0005_supplementary_table_s2_suppst2.xlsx-Mutations-Unnamed_1
Genes (70): ACTG1, CCND3, DTX1, HLA-DMB, PTEN, IKBKB, BCL2, KLHL21, STAT3, IRF2BP2, NOTCH2, RRAGC, TOX, SOCS1, SGK1, STAT6, TP53, KMT2D, BTG1, TP53BP1, NFKBIE, NOTCH1, ACTB, DDX3X, MPEG1, EZH2, IRF8, ARID1A, CD58, PRDM1, PIM1, BCL10, BTG2, PRKCB, KLF2, HLA-A, BCL7A, MEF2B, BCL11A, KLHL14, GNAI2, CIITA, DUSP2, DOCK8, SPEN, KLHL6, CD79B, ITPKB, FOXO1, JUNB, CREBBP, NFKBIA, TBL1XR1, TNFRSF14, HLA-B, MYD88, FBXO11, IL16, EP300, IRF4, TNFAIP3, TET2, ETS1, BCL6, TAP1, CARD11, HLA-C, PIM2, SETD1B, GNA13
